Paper: PMC6201327
Gene lists read by software from the paper's tables and supplementary files (Rummagene). Names were converted to human gene symbols, whatever the organism studied; row order is not kept.

Column: WJT-8-203.nxml--Gene_mutation
Caption: recurrence risk may be used to evaluate the recipient’s need for complement blockade (Table **9**)  Risk of atypical hemolytic uremic syndrome recurrence according to the implicated genetic abnormalitiesCFHCFICFBC3MCPTHBDHomozygous CFHR1 del (3%-8%)
Genes (5): C3 CFB CFH CFI THBD
